Source: Rummagene, which extracts columns of genes from supplementary tables. Genes are given as human symbols even where the study used another organism, and not in the table's order.

Genes (78): PVR, FOXP1, CD58, ETS1, ZGPAT, UBASH3B, TNFRSF25, SLC6A16, MADD, MAST3, RGS1, TNFAIP8, CLCN6, MARCHF1, EPS15L1, BACH2, ZFP36L1, STAT3, GRB2, UBE2D3, TRAF3, PLXNC1, INTS8, GDPD3, ZBTB38, CAMK2G, GSDMB, MPHOSPH9, ATXN1, FLAD1, IL10RB, RRAS2, RREB1, L3MBTL3, LIMK2, TENT4A, GALC, PTPN1, NPEPPS, TOX2, IQCB1, IFITM3, PHGDH, HECTD4, CD200R1, ELMO1, VMP1, MAP3K14, MAPK1, SYPL1, BCAS1, ZNF746, CTSH, PRR5L, LBH, GGNBP2, LMAN2, NDFIP1, CLEC16A, ERG, TSFM, PKIA, JAK1, ZMIZ1, PLEC, STK38, IQGAP1, PPA2, NANS, SART1, CENPO, SMARCA4, NLRC5, ARHGAP31, CBLB, DDX6, MALT1, LPP
Column: 13059_2022_2694_MOESM1_ESM.xlsx-Supplementary_Table_27-Unnamed_10
Caption: hematopoietic cell populations, even after correcting for multiple hypothesis testing (Bonferroni-corrected p-value threshold of 3.**1**)  Additional file 1: Supplementary Tables. Table S1. MS GWAS enrichment in 16 hematopoietic cell types. Table S2. MS GWAS enrichment of hematopoietic cell types in joint model. Table S3. MS GWAS pairwise enrichment in 16 hematopoietic cell types. Table S4. MS GWAS cell-specific enrichment within terminal hematopoietic cell types. Table S5. Heritability enrichments (single model) for other disorders. Table S7. MS GWAS enrichment in CD4+ T cell subpopulations. Table S8. Stratified LDSC in CD4+ T cell subpopulations. Table S9. MS GWAS pairwise enrichment in CD4+ T subpopulations. Table S10. MS GWAS enrichment in B cell subpopulations. Table S11. Stratified LDSC in B cell subpopulations. Table S12. MS GWAS pairwise enrichment in B cell subpopulations. Table S13. Clinical characteristics of MS subjects. Table S14. MS GWAS enrichment across OCRs in 6 cell types isolated from untreated MS patients. Table S15. MS GWAS enrichment across OCRs in joint model in CD4 T cell types isolated from untreated MS patients. Table S16. MS GWAS enrichment across OCRs in joint model in B cell types isolated from untreated MS patients. Table S17. MS GWAS enrichment across OCRs in 6 cell types isolated from treated MS patients. Table S18. MS GWAS enrichment across OCRs in joint model in T4em isolated from untreated and treated MS patients. Table S19. MS GWAS enrichment across OCRs in joint model in cMBc isolated from untreated and treated MS patients. Table S20. MS GWAS enrichments in histone ChIP-seq from Th17 cells. Table S21. MS GWAS enrichments in histone ChIP-seq from B cells. Table S20. MS GWAS enrichments in chromatin states from Th17 cells. Table S21. MS GWAS enrichments in chromatin states from B cells. Table S24. MS fine-mapping enrichments in ATAC-seq OCRs. Table S25. Pairwise enrichments of MS fine-mapped SNPs in OCRs Index cell types are shown on the left. Table S26. MS fine-mapping enrichments in PCHiC + ATAC-seq OCRs. Table S27. Summary of gene prioritizations. Table S28. Canonical pathway enrichment for prioritized MS genes. Table S29. Protein-protein interaction connectivity summaries for prioritized gene lists. Table S30. CD4 T prioritized genes ranked in the opposite extreme 10% of gene expression changes in KD and OE cell lines. Table S31. B prioritized genes ranked in the opposite extreme 10% of gene expression changes in KD and OE cell lines. Table S32. Markers for FACS sorting strategy of Verily ATAC-seq data

Genes (85): IRF8, IL7R, JAZF1, TNFSF14, ATXN1, RUNX3, TAGAP, IFITM3, RGS14, TRAF3, TNFRSF25, CARD11, CXCR4, TOX2, BATF, CBLB, IFNGR2, STAT4, ADO, MERTK, SATB1, PKIA, KIF21B, AFF1, RGS1, NCOA1, CTSH, NLRC5, ETS1, PRR5L, NCF4, TET2, ZC3HAV1, MARCHF1, LEF1, TNFAIP8, SLC9A8, PHACTR2, ZNF438, MYB, PTGER4, BCL10, ZPLD1, MALT1, EOMES, CD226, IL2RA, UBASH3B, CCR4, SLAMF7, TGFBR3, CD6, PLAU, TCF7, IL22RA2, STAT3, BATF3, TNIP3, BCL6, IL12B, GATA3, ALPK2, PPM1F, PLXNC1, BACH2, IRF5, ZNF746, CXCR5, ZMIZ1, ZFP36L1, CSF2RB, FOXP1, IL12A, PLEK, IQGAP1, JADE2, JAK1, HHEX, GNG2, PVR, TNFAIP3, SLAMF1, CD28, NDFIP1, ELMO1
Column: 13059_2022_2694_MOESM1_ESM.xlsx-Supplementary_Table_27-Unnamed_11

Genes (15): CLEC16A, UBE2Q1, JAK1, INTS8, ZMAT5, MTRR, DIPK1A, ZNF783, PDLIM7, GRINA, RNASEH2B, ATXN1, TMED10, UBAP2L, TST
Column: 13059_2022_2694_MOESM1_ESM.xlsx-Supplementary_Table_30-Table_S30_CD4_T_prioritized_genes_ranked_in_the_opposite_extreme_10_of_gene_expression_changes_in_KD_and_OE_cell_lines

Genes (11): NDFIP1, HERPUD1, SERINC1, CD6, HYOU1, TNFRSF1A, INTS8, SATB1, TOP1, HDAC1, TMED9
Column: 13059_2022_2694_MOESM1_ESM.xlsx-Supplementary_Table_30-Unnamed_1

Genes (7): EIF3I, FGF1, DPH5, LY9, GNPDA1, NOP2, TPD52L2
Column: 13059_2022_2694_MOESM1_ESM.xlsx-Supplementary_Table_30-Unnamed_2

Genes (12): DIPK1A, PTGER4, JUND, RNF14, TST, BSDC1, KANK2, MDN1, NEK9, HAX1, ECHDC1, RAD1
Column: 13059_2022_2694_MOESM1_ESM.xlsx-Supplementary_Table_30-Unnamed_3

Genes (14): COMMD8, BSDC1, PPP2CA, MAD2L1, COPS7A, ATG3, RPAP2, UQCR10, MSL1, FYB1, FIBP, ANP32B, TPM4, SLC2A3
Column: 13059_2022_2694_MOESM1_ESM.xlsx-Supplementary_Table_30-Unnamed_4

Genes (14): GNPDA1, GRK6, RGS14, JAK1, HBS1L, SF3B5, CD6, CRTC3, COMMD8, JUND, ZNF783, CD200, PLEKHF2, TMEM109
Column: 13059_2022_2694_MOESM1_ESM.xlsx-Supplementary_Table_30-Unnamed_5

Genes (9): CD84, RGS14, ARAP3, RHOH, SIPA1, CLEC2B, CNGA1, TRIM14, DKKL1
Column: 13059_2022_2694_MOESM1_ESM.xlsx-Supplementary_Table_30-Unnamed_6

Genes (23): LSM4, FASTKD3, SIPA1, TNFAIP8, RPS25, SERINC1, RELA, UCHL5, ACTR2, BATF, CRTC3, SHC1, PRR7, RAD1, MACROD1, CCDC85B, TPM4, UBE2B, PCDH12, F12, C11orf68, VAMP1, FIBP
Column: 13059_2022_2694_MOESM1_ESM.xlsx-Supplementary_Table_30-Unnamed_7

Genes (17): INTS8, FIBP, TPM4, DIPK1A, RGS14, CRTC3, BSDC1, RAD1, JUND, ZNF783, CD6, JAK1, SIPA1, TST, GNPDA1, SERINC1, COMMD8
Column: 13059_2022_2694_MOESM1_ESM.xlsx-Supplementary_Table_30-Unnamed_10

Genes (7): NCSTN, MTRR, ZNF783, PDLIM7, TMED10, UBE2Q1, APOC2
Column: 13059_2022_2694_MOESM1_ESM.xlsx-Supplementary_Table_31-Table_S31_B_prioritized_genes_ranked_in_the_opposite_extreme_10_of_gene_expression_changes_in_KD_and_OE_cell_lines

Genes (8): HERPUD1, SATB1, TMED9, CLPTM1, FCRL2, CALCB, GRB2, SERINC1
Column: 13059_2022_2694_MOESM1_ESM.xlsx-Supplementary_Table_31-Unnamed_1

Genes (6): TPD52L2, FGF1, NOP2, EIF3I, GNPDA1, LY9
Column: 13059_2022_2694_MOESM1_ESM.xlsx-Supplementary_Table_31-Unnamed_2

Genes (6): KANK2, NEK9, BSDC1, TASOR2, JUND, PTGER4
Column: 13059_2022_2694_MOESM1_ESM.xlsx-Supplementary_Table_31-Unnamed_3

Genes (8): RGS14, JUND, ZNF783, GNPDA1, RALGAPA1, HBS1L, PLEKHF2, TRAF3
Column: 13059_2022_2694_MOESM1_ESM.xlsx-Supplementary_Table_31-Unnamed_5

Genes (7): SIPA1, RHOH, CLEC2B, CD84, RGS14, ARAP3, DKKL1
Column: 13059_2022_2694_MOESM1_ESM.xlsx-Supplementary_Table_31-Unnamed_6

Genes (16): COPB1, VAMP1, CCDC85B, TNFAIP8, PRR7, FIBP, MACROD1, FASTKD3, RPS25, SHC1, UBE2B, LSM4, CALCB, SERINC1, SIPA1, C11orf68
Column: 13059_2022_2694_MOESM1_ESM.xlsx-Supplementary_Table_31-Unnamed_7

Genes (9): ZNF783, FIBP, SERINC1, RGS14, JUND, BSDC1, CALCB, GNPDA1, SIPA1
Column: 13059_2022_2694_MOESM1_ESM.xlsx-Supplementary_Table_31-Unnamed_10

Paper: PMC9175345
